Paper: PMC9936314 (part 4 of 7)
Gene lists read by software from the paper's tables and supplementary files (Rummagene). Names were converted to human gene symbols, whatever the organism studied; row order is not kept.

Column: Table_4.xlsx-cluster5-gene_id
Caption: patients ( Figure 3B ). Detail mutation frequency of each gene was provided in **Table S4**  Click here for additional data file
Genes (2494): CARD8, ADA, RPN1, NUB1, NDUFS1, KIFC1, ZNF385A, ITGA4, TAGLN, MCM4, COG2, CREBBP, HSPA13, CIB2, ARHGAP10, CCDC93, SLC27A4, KRT8, CACNA1D, PRAME, PRKAR1B, CLDN8, EPAS1, IFI16, SLC39A8, SNAI1, TAF6, FRS2, COL3A1, TM4SF18, KANK2, GRIN2A, GML, FANK1, SMAD1, PRKACB, TFPI, CAPN13, FEM1B, TYROBP, SYMPK, RBL1, KAT6A, TWIST1, STOML1, WNK1, MDM4, LAMP2, MYOF, KTN1, FLOT1, QTMAN, HADH, TLE1, NR4A2, RBM6, FZD5, POLRMT, ALOXE3, DNAJC10, ATRX, BMX, DDX41, AMBP, TUBA1A, PRAMEF4, TM4SF1, REST, POU4F3, CSNK1G2, DNM1L, IDE, BCL2L14, BCLAF1, AKAP6, SPHK1, UBAP2, DEDD2, ADCY7, CUL3, SLC2A2, BHLHE40, ERC1, MALT1, MOAP1, PML, ERCC2, PDIA4, CPEB4, HSPA1B, ERCC3, BCL2L2, RNF168, TPR, DNAJA3, PCNA, MAP3K7, HSP90AB1, ALDH3A1, RNF130, AMPD3, MBTPS2, CACNA1I, SMC5, PIK3R2, MSX2, SERPINA1, CYP39A1, PPP1R9B, FGB, RBM3, PRKN, B2M, PRKACG, FOXC1, PIK3CA, HSP90AA1, GSDMD, CFDP1, ITGB1, ZCCHC7, POLB, JUND, DLG5, AUTS2, MEF2C, MAPK1, MECP2, ZFP36L1, DDX42, EYA3, PTEN, LIG3, PRKAR1A, LAMP3, MMP3, EIF4G1, CRYBA1, PDCD4, RGPD4, GM2A, FGR, ITGA7, C1QTNF6, CLIC4, ROCK1, IL18R1, ATP2A1, PIK3C3, STAM, ALKBH1, SLC4A1, GATA3, SERPINH1, RBCK1, CCND1, RB1CC1, SLC5A8, IL7R, CASP8, URI1, RABEP1, EGF, CACYBP, LEPROT, WDR46, AP5Z1, CASK, TRIM39, TFRC, TIA1, EPB41L3, NME3, SIRT2, EDAR, IRAK3, CD2, ZBTB16, NLK, CXADR, NME6, UCN, SIGLEC5, FGF10, HAND2, LONP1, PWWP2A, FAS, OPA1, CISD1, TCP1, DPEP1, FAM171A1, PRKDC, NFE2L1, STAT5B, GZMH, FMOD, N4BP1, SLC12A9, ARHGEF5, RARG, MYO1F, AP3B2, SEMA7A, TAGLN2, SEMA3B, MRPL4, MICAL1, CSRNP2, CAST, ZNF16, CAPN2, CHIA, DYRK4, PIK3R4, RPL10, TERF1, NCK2, AIDA, BMPR2, ABCC1, NT5E, UBE2M, STAMBP, FAM3B, CRYBB2, SETX, USP31, NOX3, MPP3, CLEC4A, TRAP1, UBE2A, IKZF3, PXDN, MLH1, ACTN3, SERPINF1, MTA1, NOD2, RB1, SIX4, NOA1, DDX47, RTN1, SOX10, ARMC10, ALDH8A1, SERPINB9, MAN2B1, TRAFD1, ANKRD11, CHRNA7, AHCYL1, CARS1, ARHGEF11, SEL1L3, CNTF, ALOX15, RSL1D1, PTGER3, PDGFRB, NFATC1, CASP10, GZMB, PTRH2, ROMO1, VAT1, ARPC1B, BTK, THSD7A, PARP1, PDGFRL, PAX2, WIPI2, CCNT1, HELLS, SRR, ADAM17, AKR1C3, DLC1, GBP1, EFEMP1, FBXO10, TBK1, CCR2, SIRT3, GJA1, NOX5, COASY, GNG2, ASCL1, IL1RAP, CPE, AIMP2, ACVR1B, SLC2A14, MAPK8, HSD17B4, RFTN1, LGALS12, NTN1, EVI2B, RPS6KA3, IL2RB, RHOA, LIG4, BAG4, HIF3A, NUPR1, UMOD, PRF1, SYNGAP1, HGF, CCAR1, UCP3, MAP3K5, BECN1, PTK2B, C1S, PCDHA9, TPM3, TRAF1, CIT, KRT20, PHIP, SRSF7, MIA3, POLG, SORT1, LOXL2, NFATC4, ACSS2, KCNMB1, ITGB3BP, YWHAQ, CAPN10, INCA1, DSCAM, BBC3, ITGB6, PBX1, DOCK1, SCAF11, PARP2, ADD1, MED13L, VIL1, GABRA5, TMTC4, FOXA1, ALX4, RXFP2, CNKSR1, FAIM2, SFRP4, VCAM1, XKR4, CEPT1, PSMD11, CA4, TNFRSF1B, PKHD1, SLC2A6, PAK4, SERPINB6, MSH2, MAG, MCF2, HGS, SRGN, VASP, TOP2A, CNP, LRP1, WNT10B, SH3KBP1, CDK4, RIPK1, CHIT1, ACER3, RRM2, DHX9, TSC1, DDIAS, HDAC4, CHL1, DNMT3A, CLK2, NRG3, PSMA3, RTCB, FNIP1, EEF1A2, ARG1, FCGR2A, RXRB, TAX1BP1, KRT83, VOPP1, MITF, ACSL5, CASP8AP2, FBL, MAP2K7, PRDX6, SCAP, PSMB8, MGST1, CREB1, DSG2, CDK6, PRKCE, IRAK1, CAMK2D, PRKAR2B, NOC2L, IGF2R, CCNE1, FAF1, GLI3, ARMC8, MFGE8, NCKAP1, MAP4K4, CD74, PEG10, PHLDA1, CIDEA, CNR1, C7, MTR, RHEB, CPEB3, IFI27, NAA16, SMARCB1, RNF144B, ALDH9A1, ATG10, SLIT2, NAT8, LACC1, MIMS1, ASAH2, APLP2, SMPD1, TSC22D3, DST, SELPLG, AIMP1, GZMK, LARP4B, BTRC, CDK1, SH3RF1, TACR3, TCF7L2, FAP, FMO5, PLCL1, DOCK8, DPF1, ITGB2, EML4, GPAM, FATE1, MTCL1, EML3, MPC1, CARHSP1, UNC5A, CHEK2, CECR2, BIRC3, GAD1, CAT, IVNS1ABP, KLHL3, MADD, ADGRE2, ARFGEF3, PDK2, KREMEN1, AGAP2, CIRSR, UGCG, ARHGEF4, CHEK1, UNC5B, ARHGEF9, TERT, CRYAB, PLEKHN1, PIK3CD, ARHGAP18, WDR73, EMP3, TAF1C, MYLK, FGG, NKX2-5, CALR, PRELP, SLC46A2, FOSL1, CDK19, MTO1, GNPNAT1, FGF2, FGD4, G2E3, PIAS4, PDE6G, IFNGR1, ZNF440, PROC, RAPSN, PNMA3, FOXG1, DFFA, KRTAP4-3, CCNB1IP1, GNB2, GREM1, MTMR14, TMEM214, PRAMEF14, SKP2, CDCA7, FKBP15, USP4, VAV1, PTPRZ1, MFF, GAS2, PTTG1IP, ZEB2, ETS1, IRF2, TEX11, SAA1, HOXA5, TRPC6, GPT2, SP3, TBC1D24, USP17L2, PDCD7, GBE1, TNFRSF10B, PIP, KRT13, XKR5, AIPL1, SLK, RBM17, CDC27, CMTM7, SLC6A1, BAG3, HRG, HMGB2, STIL, CTSL, LMBR1L, PCLO, MYO5B, MAP2K4, IDO1, MTHFD1L, STAB1, P4HB, LILRB1, TMF1, ANTXR1, GOLGA4, COMP, USP1, TMEM117, RARB, NBR1, NFKB2, ALAS2, CXCR4, FIS1, ATN1, KL, RUNX3, POU3F3, LEF1, NF2, PRAMEF6, BUB1, CFLAR, TAOK2, PRMT2, SEC63, PLD3, NFKBIZ, POSTN, SARM1, BAG1, KCTD4, TMBIM1, NDNF, TAPBP, STK24, RPS6KA4, P2RX4, ZNF205, NCOR1, CHP2, HADHB, CXCL16, TNC, SON, SEC22A, SPI1, APOB, RIPK2, SELENBP1, TFDP2, IGF1R, JMY, CCNB1, GFRAL, CD46, ALOX5, PTPRC, TNFSF18, HCK, RAB3GAP1, ANKLE2, CYCS, TFDP1, TAF9, FABP3, GABRB2, MED1, PAK6, B4GALT1, CUL5, IREB2, PNPT1, PSMD12, KLF11, PDK1, BAP1, IL16, PPOX, CCNA1, FNBP1, SLC5A11, CCK, NKX3-2, HGFAC, NOTCH2, JTB, ATG4A, RBBP6, IRF5, PPT1, BFAR, FOXL2, UCHL5, MAP2K5, SMAD3, NAF1, PRELID1, FABP1, PTPRCAP, EPHA7, ANXA5, COPB2, DLX4, APIP, NDUFA13, COG6, LRRK2, EIF5A, HPN, HNRNPF, FHIT, WFDC2, COL4A5, HTRA2, BMPR1A, ATG9B, MGAT1, RFFL, MOK, ISCA1, ADRA2A, CHUK, VAMP7, HELZ, PANX1, ARRB1, SGCB, TNFRSF11B, MAEA, TNFRSF8, MIOS, TIMP1, TNFSF14, PDXDC1, AGO4, HIGD1A, HSPA9, UBE4B, PAX5, CP, COL15A1, CHP1, STYXL1, AZU1, ITGA3, ITGB8, PDGFC, PHLDA3, LOXL1, OSMR, PIM2, ZMIZ1, ICAM1, HSPB1, CEACAM5, SKAP1, AKNA, ARHGEF1, FGFR2, LGALS1, ADSL, LCN2, POU3F4, TNFRSF10A, TIMP2, TMEM187, BCAR1, CD40LG, SAP30BP, FIGNL1, PHLPP1, ZBP1, PROK2, TRAF3, GZMA, WNK3, GRIK2, HERPUD1, PSMC2, TGFBR2, CTH, MGAT2, HOXA13, VKORC1L1, UNC5D, ZNF419, CCNA2, EPHA2, CORO1A, SRPK2, GADD45G, MSR1, PRKCH, BRAF, CTSB, PAK3, EIF2AK3, ZDHHC3, RTN4, ATP2B1, FBXO11, CCL14, TRIO, CMTR1, ABCC3, TNFRSF1A, IHH, SLC35F6, KLHL24, PACS2, TRAF7, SHANK2, ZC3H12A, DNASE1, ZNF260, NAIF1, DYRK3, UQCRFS1, CAPG, GDF11, IFIT3, CDC73, LPAR1, OXR1, ADORA2A, FRMD3, STK17B, CGB7, SIAH1, MUL1, CD5L, OPN3, SULF2, BRCA2, CLEC5A, POLD1, DAXX, ARHGDIA, BCAP31, STXBP1, DGKQ, OLFM1, EMC4, COL4A3, POLR2A, CTTNBP2NL, AGT, RFPL1, ZNF420, KLF9, ROBO2, EYA1, ZNF304, LCP2, DIO3, SLC22A23, MAPK9, HLA-C, MCAM, PAK2, LRBA, SDF2L1, MKNK2, MEGF10, SKIL, HLA-G, FZR1, TNS4, SPNS1, PCYT2, KIF23, TP63, EPO, GSS, KDM1A, ULK2, TXNRD2, MDM2, UBB, MS4A7, ERBB3, CYP1B1, CCNF, TBX3, PARP14, EYA2, TNFRSF25, SEMA5A, AKR1C1, MCM2, TF, BMP5, CCL3, MARCKSL1, PRSS23, GATA1, KCNB1, TMED3, CYP3A7, LGMN, LTA, CSRNP1, NR5A1, LRP2, VWF, LUM, EIF2AK4, SIRT1, SOX9, EBAG9, CADM1, SPON1, NKG7, CCM2, ZBTB7A, EIF2S1, C1QB, ESPL1, SOS2, SUMO1, PSG2, LRRC17, CCR1, FRZB, TGFB1, MECOM, SENP1, TRAF2, DLGAP1, LIPC, PLK2, DKK1, DAPL1, CALB1, BMP1, ANGPTL7, ALDH6A1, DNASE1L3, BLK, TBXAS1, PTGS1, CKAP5, KPNA1, CTNNB1, TMBIM6, KALRN, LPL, PSAT1, DCC, ADAMTS20, KYNU, DBH, VLDLR, FBXO3, WNT11, IKBKE, DPF2, PRAMEF17, IL17RB, MYB, RAG1, HS6ST1, CYFIP1, GSTA1, ERO1A, NPC1, RYR2, ING3, SACK1F, BRD4, WNT1, FGD1, FAM162A, NRG2, TPX2, NAE1, CAMKK2, PRDX1, TAP1, UACA, GRK5, HSPA2, DOK1, RPL8, GGT5, ERCC6, ULK1, ASNS, PLEKHO2, CARD10, ATG2A, ARHGEF6, ADRA1A, MAP2K1, EP300, MAP3K11, SCD, RANBP1, GPD2, TCL1A, DNAJB1, INHBA, MYH9, PEG3, NDRG1, SAFB, TNRC6B, GYS1, AXL, PTGFRN, NTRK2, GRID2, ADAM11, NAPEPLD, PDK4, IFI27L2, ADAMTS1, TMEM102, BAZ2A, PTH, PNMA5, TOR4A, SP140, ACTN4, ALOX12B, XKR7, SPATA2, LATS1, ASIC2, SLFN11, ELMO3, TLR2, SQLE, LATS2, VCAN, EIF4E, MYOCD, CITED1, PSEN1, MAX, VAV3, NAA35, DTX3L, MNDA, CLASP2, TIAM1, SLC7A11, SMC6, PCSK6, TRPC5, SMO, EPS8L1, TMEM161A, CYP1A1, SHH, ALOX15B, PPARGC1A, VDAC3, SIAH2, ANXA4, MTCH1, ARRB2, PPP1R13B, FXR1, PITX3, COX8A, CUL2, RUBCN, ALDH1A2, PRAMEF19, ANTXR2, FH, RPS2, DDIT4, DAPK3, ELF4, ERN2, TCHP, FKBP8, CSF2, VEGFC, ATP8A2, CASP6, RHOT1, SIX3, HIPK1, ATG4C, YBX1, NGFR, C1QA, IL6R, RGL2, SLC2A3, LOX, CTSC, ARAF, DAB2IP, APLP1, DDC, LHX4, THOC1, MYBL2, STRADB, TRAF4, PDX1, SERPINE2, PGLS, CAMK1D, LAPTM5, RABGGTA, EEF2, RASSF5, ZNF91, ECE1, ACTB, TSPAN18, ENDOU, CD40, NSMCE2, KPNB1, CTSD, DUSP1, TJP1, ACER2, API5, PPP1R15A, RRP12, ZNF629, PLAGL1, BUB1B, RIT1, TNFRSF10D, NANOS3, EDNRB, SLC2A1, NLRP9, PELI1, ADGRF5, ARHGAP30, BGLAP, FZD9, NOX1, ARHGEF16, TSG101, ACSL3, DNAJC5, ATG7, HHIP, OBSCN, SET, RPL22L1, PTCH1, SLC32A1, PHYH, RAF1, HCCS, PIDD1, ENTPD1, FFAR4, ITGAM, GSTA2, AKAP13, DHCR24, YWHAZ, SMPD2, PLA2G6, RNF166, PIK3R1, HBEGF, AKAP12, HLA-DRA, PDE1A, TNFSF10, ANKRD13C, KRT25, MAP2K6, TSC2, PPP2CA, FCGR2B, RRP8, CD70, NBN, ANXA1, AMBRA1, CTTN, CSRNP3, ADAM8, PRKCQ, PKMYT1, LPCAT3, STS, AHR, MT1H, RNF125, IDH1, SCP2, HNRNPD, CISD2, TH, CD1D, SPARCL1, RUNX2, AXIN1, KNG1, PIK3CG, NR3C1, PTK2, IFNGR2, CXorf38, BCAN, CDH11, TFAP2D, PFKP, ATCAY, PRKAB2, NRG1, TBX2, RNF186, PTPRN2, NLRP1, GSDMB, FGFR4, STAT6, TCIRG1, DPP4, FAM153A, HLA-E, YBX3, BIRC5, PHKB, PPP3R2, PRKCA, MAPK7, SLTM, GMFG, GPX2, CXCL6, ITGA5, PREX1, NEBL, ITGB5, HSF2, TSPAN1, MVP, CDK2AP1, UVRAG, PPP1R12C, SERINC3, AGPAT3, TUBA1B, AKT2, VAV2, TP53BP2, CHPF2, SEMA6A, INPP5D, FLCN, ARVCF, AKAP1, DYNLL1, FMN2, FASLG, ATG2B, SH3GLB1, ADAM12, PHF3, LIMS2, SAT2, AMFR, APP, WFS1, ITGA2, PPP2R2B, TESC, DCN, SUOX, BNIP2, ADH6, ARPC2, TIMM50, POU4F1, NUP88, ACSL6, COLEC11, KIF5B, ACTN2, MAGED1, NR2E1, IFNAR2, DCBLD2, DLL1, PTPN6, SCX, MED22, PRICKLE1, PPP3CB, SPINT2, KEAP1, NDEL1, KIF14, CD14, HRAS, RAD21, NACC2, TBC1D9, TGFB2, PRAMEF12, KIF1B, CLC, DRAM1, ATF7, RPS19, COL1A2, ALPK2, PRKAA2, CSDE1, RTKN, FTL, ITPKB, IGFBP6, PIK3R3, LDLRAP1, BCL11B, SAMD9L, GULP1, LDLRAD4, RPTOR, DOCK11, TRAF3IP2, SLFN5, PLA2R1, PAX3, GABRA2, NLRP2, WT1, SPDEF, WDR35, NOX4, SIRAL2, SGPP1, ATM, MAP4, BCL7B, MNT, UBA52, PRKCG, BMP7, PIAS1, APBB1, SYTL2, SLC35B1, IL31RA, ADAR, GZMM, LASP1, SOS1, MBD1, PRMT2IP, ITIH2, CLSPN, ELANE, EVI2A, TRAIP, GLO1, SGPL1, CX3CL1, MIOX, NFYB, SCRIB, PROM2, MMP10, NR2F6, BIN1, ZFP36L2, SEMA4D, BRCA1, CHMP3, ITGA6, RBM10, TUBA4A, GALNT2, DCT, SLC25A36, MAP1LC3C, CFTR, DLAT, RAB33B, MTNR1B, MCF2L, P2RX7, AP1G1, CD47, GOPC, GCG, STK11, SEMA3A, TAOK1, C19orf12, TOMM22, ADGRE5, MMP9, NFE2L2, TRIM35, HACL2, WDFY3, TMEM74, POU4F2, PSG1, PPARD, GPS1, EDN1, TRIM47, PIK3CB, CKS1B, CRADD, RAB5A, ARHGAP1, CCT2, ARHGEF19, CARD6, PPP1CA, CD28, TOPORS, PSEN2, DNMBP, KDR, GATA6, BIRC6, EFNA1, MYRF, PAFAH2, CASR, DLD, ARF1, HEXB, RAB11B, APRT, CHAC1, TUBE1, CARM1, TNFRSF9, FXN, COX6C, ZNF277, ROPN1L, PRNP, C5AR1, CD44, ZNF449, PNMA2, DNASE2B, PRAMEF8, SERPINE1, SLC1A3, ARHGEF2, RAB34, DPP8, DDX5, SLC1A4, SLIT3, PTPRH, FHOD1, GINS1, GPR65, PSMD10, MPV17L, NQO2, SLC9A1, IL1B, TGM2, XKR9, DCDC2, ABTB3, TP53I11, ATOH1, TFAP2A, NCSTN, TMEM200A, FHL1, CDH3, TBC1D2B, TRAF5, CD248, COPS7A, CYP19A1, KCNK1, KLF8, ATG3, AGTR2, PIK3R5, DRAXIN, PYGL, EFNB3, FGD2, PRKCZ, POLR2F, ZNF253, CD38, PRDM2, PRUNE2, UFL1, JADE1, CACNB2, GNAL, SESN2, ZFAND6, B4GALNT3, DUSP5, HMGCR, PAK1, FBXO4, SCN5A, CITED2, DNMT1, LARP4, RBP4, CD3G, GABBR1, PLIN4, PLK1, UBE2Z, TARDBP, TIRAP, MORC3, PELP1, GGH, WWOX, TRIB3, FBXW7, FADD, FSTL1, CDC42EP1, GPER1, MAPK14, ABL1, AVEN, PTPN1, FA2H, ACKR3, PCP4, EMC2, RHBDD1, PATL1, DRD5, SULT1C2, MSN, CDC123, DKKL1, CDC25B, RAB33A, SYK, EDA2R, HTR2A, NUP62, SH3RF2, IMPACT, FGFR3, LEP, TRADD, EGLN1, ARG2, FXYD5, PYCARD, KMT2A, SLC2A12, PCSK5, TAF9B, RAD54B, LCK, PLAG1, CASP9, ARHGEF26, MAP3K9, HYPK, PSMG2, ASS1, LMF2, COL17A1, NEUROD1, NNMT, CUX1, SHB, CDK5RAP3, MGLL, DCLK1, SUPV3L1, ZNF443, NMNAT1, NRCAM, ACVR1C, PGD, FLNA, PRKAA1, ZNF268, HLA-B, AMD1, CACNA2D3, APPBP2, ATG4D, ATAD3A, BTG3, MET, YME1L1, GDF6, IRS2, PTH1R, THBS1, THBS2, PLAGL2, MORF4L1, MAGI3, LACRT, STAR, RASA1, P2RY1, PTPN18, HYOU1, DAP3, ABCA5, TRIM22, PRKCB, FAXDC2, CORO1C, ALX3, CSE1L, ZPR1, GAPDH, NLRP7, APOH, PGM2L1, RPS6KA1, IL10RA, ENOSF1, CTCF, MIEN1, ZMAT3, GRM4, VTCN1, ALDH1A3, CEP15, ATG12, CNN1, ALB, CRLF1, ACO1, PCK2, NF1, CELF2, FGA, PRKCD, SNX4, CAPN3, INSL3, RASA3, TPP1, CDKN2A, RIT2, NOTCH1, SP1, ALDH3B2, VSIG10, ZNF711, FYN, SPIN2B, TRAF6, FADS2, RAB11A, SPHK2, PDHA1, AASS, HLA-DPA1, SLCO2A1, USP53, PTCRA, PLOD3, TLR4, GOT2, TFAP2B, HIP1R, FLT4, PTPRE, OSR1, NTRK1, MAD2L1, AHI1, LYSMD2, ABRACL, TRIL, ETV3, TGFBR1, JAG2, PALB2, CIZ1, AIFM3, KRTAP4-8, MOXD1, IRF8, NLRC4, AKT1, TMIGD1, CDH2, KLHL20, CYB5R5, STPG1, LPCAT1, SYVN1, PPP1R10, DSTYK, WDR45, TJP2, PDPK1, SERPING1, PPIA, NFKB1, ATP2A3, CHM, HLA-DMA, OXSR1, FMO1, CSF3R, SP100, USP42, TEK, POFUT1, SOD1, PCK1, FEZ2, MLST8, RABGGTB, KRAS, CEP70, MPEG1, GABPB1, UNG, HSPB8, HNF4A, AQP1, IL17RA, PRDM11, IL33, RGS4, DAP, MAEL, APBB1IP, KCNIP3, IFNA2, ATG9A, SSTR3, HTR2B, TFPI2, COPS5, ARHGAP25, SFPQ, STK3, DUOX1, CD160, NRK, BHLHE41, IGFBP3, SULF1, GRM5, INSL4, HLA-DQA1, PPP1R9A, RHOBTB3, IL12B, EIF3L, ELK1, TMEM43, SLC39A10, ADISSP, IL17A, DDR2, DNAJC3, ZNF507, IFI27L1, ARSB, HNMT, MME, CASP1, MYL6, STX4, MSH6, FASTKD2, ANXA2, ERICH3, CNTFR, ELL3, IL1R1, GSDMA, SOCS3, KIR2DL4, TFPT, TOPBP1, CYP51A1, NRXN2, ERBB2, SLC6A12, ITCH, HSP90B1, MYCN, UBE2B, SLC25A16, DIDO1, SYCP2, PRKD2, CYBB, AKR1B1, PRLR, FLT3, NLRC5, CYLD, HNRNPC, PRR7, NTSR1, SGK1, CENPF, DSC2, USP6NL, MYC, PPFIA1, ASMT, ZNF783, USP9X, GFAP, ZEB1, COL1A1, PRB1, MAPK8IP2, NLGN4X, HLA-F, ARNT2, ITGAV, NTF3, EEF1E1, IKBIP, BRAT1, ELMO1, RIPK3, UBR2, ANXA6, NFS1, SOCS2, KCND3, PDCD1, NCOA4, IL1A, F2R, ARHGDIB, PLSCR1, LYZ, GGCT, BCL2L15, TPD52, BAG5, MEF2D, GCLC, OGT, PRAMEF11, BTN3A3, NMT1, ELMO2, HDAC6, COL5A1, FOLH1, GSN, SLC12A2, EN2, THEM4, ITGA1, CDIP1, KIF20B, MTOR, NLRP3, APC, CDKN1A, KIFAP3, TRIM24, ATL3, ELAVL1, LRPPRC, PDE3A, PRKCI, RASGRF2, IL2RA, SRC, SCN2A, PDCD10, EFCAB14, MAGEH1, PRAMEF1, INPPL1, GHRHR, ENPP5, DEGS1, RMDN3, SOX7, ACSF2, ACE, GNB4, SFTPA2, SYNC, HIBADH, MRPL41, ADCY1, CD69, BARHL1, CORO7, FOXO3, KCNMA1, CTSG, OSGIN1, SIVA1, GIMAP8, NRAS, S100A1, UBQLN1, FOXB1, CTLA4, ATIC, SERBP1, ITGAL, ANP32A, SLC6A3, C3AR1, ATF2, CASP2, PPP2R1B, CTHRC1, GBP5, CXCR3, PTN, ATF6, ZSCAN9, FGD3, CFL1, SCIN, TP53INP2, GJB6, CLDN1, PPP3CA, NSMAF, IL11RA, PAIP1, NCOA1, PTGFR, TGFBI, ZNF385B, DRD3, DHRS2, RNF216, SQSTM1, TCF3, IL6ST, ZSWIM2, GAS6, LRP5, CLN8, ATG5, CD36, SERPINB2, GHSR, FGF4, TNFSF9, CRHBP, OAT, BMP2, MYD88, SIGLEC9, MRC1, BDKRB2, NPY5R, NKX2-3, PAX7, CNN2, STK40, CHMP5, FN1, ARL6IP5, BNIP1, CLDN10, GTF2B, SMAD4, CHST11, CCDC88A, KANK1, HS1BP3, HIPK2, CX3CR1, MNAT1, RETN, PEA15, CBL, ARHGAP5, GRN, CSF2RB, MAPK3, BLID, GORAB, DIABLO, GABRE, ERCC1, BAG6, VIP, NCKAP1L, NGEF, FIBIN, FECH, CPB2, ANGPT1, FAM120A, MCFD2, IL4, ADCYAP1, FOXM1, ATF4, CCNE2, LANCL1, F3, TNFRSF18, CSF1R, TMEM14A, LY75, ZNF529, VIM, BCL2A1, DDX3X, OXCT1, PRG2, NES, TIPE1, CTNND1, TANK, CTSH, PRAMEF2, MYBBP1A, ARK2C, VPS35, ACAA2, LRP8, PTK6, HCLS1, RPL35A, PCBP1, STK4, GBP2, TNFRSF19, C3, ERBB4, COPS4, DDX18, VWCE, LYN, RAC1, USP47, SLC25A5, PAM, ORMDL3, CAB39, THEMIS2, ANGPTL4, NLRP6, ACSL1, PSENEN, PPP3CC, CUL4A, STK26, PAWR, SERPINB13, WRN, GDF5, YAP1, TRIM2, PRAMEF20, SOAT1, NOS3, PPP2R1A, GCH1, PIP5KL1, CTC1, IL20RA, ATG16L1, GABRP, HDAC3, DNAJB9, PDCL3, SPTLC1, TYRO3, TCHH, SIN3A, GPNMB, ATR, ABI3BP, PMAIP1, ERLIN2, ST3GAL1, RUFY3, PPP1R13L, STEAP3, RNF152, SLC18A2, MYBL1, IGF1, E2F1, RET, USP10, PROM1, EGR3, ERCC5, GSKIP, C3orf38, RBL2, RND3, PDIA3, CASP4, NGB, MAGEA3, EPHA1, ALOX12, DNPH1, TERF2, IKBKB, ADORA1, RIN2, ELP3, CCAR2, PTPN22, COL6A3, A2M, IL17B, AVPR1A, DEPTOR, KRT14, TNFAIP3, AATF, FOXO4, ESR1, SLC30A10, CD5, ZCCHC24, RRP1B, HTT, MARK3, NOS2, SNW1, SCRT2, CD53, CHMP2A, RIN3, DYRK2, SPTLC3, NRP2, RAPGEF2, GRAMD4, RBM5, ISOC1, REL, RTKN2, COL14A1, SLC39A14, AURKA, PKN1, RNF213, NAA15, BCL6, SHQ1, EHBP1L1, YY1AP1, EEF2K, GBA1, CLPTM1L, NR2F1, PRKD1, TIE1, AMPH, CALCA, ARHGEF12, WWC1, CSNK2A1, ITPR1, HLA-A, TRPM7, LGALS9, KRIT1, ZMYND11, CHRNA3, GDNF, NUAK1, PCDH1, PALD1, MEF2A, IL3, SREBF1, FBLN1, GPR61, PLEKHF1, ITSN1, DBT, DICER1, TP53, UAP1, NR1H4, CASP5, SLC15A3, TCTN3, ING4, UNC5C, ACVR1, FBXO5, FOXC2, ADAMTS3, KRTAP4-5, ITPR3, GPLD1, DAB2, IRF9, MMP12, HIP1, SHC3, CARD18, ANP32E, NONO, CAPZA1, ULK3, ASAP1, ZNF32, PDE1B, SHARPIN, IL12A, PENK, ARHGEF18, RGS1, SAMHD1, BMPR1B, G3BP1, PICALM, DOK3, SEC23A, GGA3, GHR, UBE2O, PLA2G3, VSTM2L, ENPP2, PDE4DIP, IFIT2, ITGB4, WNT7A, JAK3, TLR3, SLC9A6, UNC13B, LRP6, USP28, IPMK, ABTB2, SOX8, HIF1A, CDH5, KIF11, NEFL, E2F2, ALK, GNAS, DNM2, ERN1, ADAMTSL4, PIGR, PRAMEF15, FOXP1, MPO, HNRNPH1, ARHGEF17, TPI1, ANO6, GPRASP1, TPBG, KIF2C, EIF2AK1, DAPK1, CARD11, PRDM9, TOX3, ISL1, G6PD, CLN3, TREX1, DAG1, C1QBP, TSPAN7, ECT2, MAZ, ANP32B, CDH6, THRA, INHBB, BID, MAPK8IP1, UBXN1, DHTKD1, PKIB, PTGER4, EPB42, KLF4, FBN1, MYO18A, MTDH, STK10, XIAP, ADCY10, C14orf119, SLC6A6, SMARCA1, COL4A2, QSOX1, ACTN1, SIRT4, HIPK3, USP36, ZFYVE1, COL27A1, RGN, SF1, CRABP2, OAZ1, FANCD2, NUAK2, MS4A6A, PAPPA2, PRAMEF5, NDUFS3, GAK, SAMD9, LTK, NUDT1, AR, RIGI, CYFIP2, TNFRSF21, IFT57, ZBTB4, GLI2, DOCK2, AKT3, GIMAP2, ACIN1, RELT, HTRA1, IL4I1, ATP8B2, MSX1, MFN2, CKAP4, ESRRG, BCKDHB, PPM1F, CXCL14, EFNB1, CAMK2A, DPT, PARVG, PA2G4, AADAC, JAK2, ENO3, IKZF1, FBXO21, THRB, GFRA1, FGF8, BMAL1, COL2A1, BIRC7, NEDD4, FMO4, SIX1, SGMS1, STAT3, ZMPSTE24, TIAM2, PTPRK, EGR1, CBX4, RBM14, TRPM6, FNIP2, CANX, INPP1, CIDEC, NUCB1, HSPA8, ARNT, PTGS2, KDM2B, HTR7, ZYX, CHD8, GATA4, NOD1, HDAC2, EGLN2, GDF15, RPS6KA2, EYA4, GPRASP3, FCER1G, RASSF7, MAP1S, MAP3K12, SLC25A4, TNF, FTMT, ID3, SVEP1, TXNRD1, PAX8, ANKRD1, PLCG1, AVP, ZNF830, LDHC, MRPS30, MUC1, B3GAT3, NKX3-1, LMNA, BIRC2, BACH1, FBN2, VNN1, IGF2, EGFR, ABR, HSPD1, IL6, PLEKHG5, SLC38A1, NSMF, BMP4, ZNF622, APAF1, HAS2, NPY2R, CSNK1A1, NUGGC, ENDOG, SUDS3, PRAMEF10, PTGIS, SKIC8, NCF2, ZNF354A, SLC16A7, TMBIM4, ATG13, SHC4, RBM25, DUOX2, COL8A2, KRT16, CUL1, BLCAP, GAA, GRIK5, ACACA, C1R, NNT, NEDD4L, BRSK2, EN1, SCG2, SART3, CHI3L2, GSTP1, ARHGEF7, GLS2, PKN2, STAT1, FBLN2, ATP6V0A1, HSD17B11, SRSF6, GRID1, MERTK, SLC46A3, ADAM10, PPM1K, ETV6, TIMD4, HK2, LRRIQ3, CHI3L1, LPIN1, ANGPT4, PLEKHO1, CEACAM6, QPCT, MAP3K10, NISCH, PRKX, NRXN3, CDKN2B, PLEKHG2, LCMT1, DDX20, TFR2, EGLN3, ZKSCAN3, ATP7A, BCL2L12, SRPX, E2F3, NPEPPS, STK38, TRDN, RNF122, HOXD9, TRIM32, CDC20, LGALS3

Column: Table_6.xlsx-dmp12-gene
Caption: 5 clusters. 1478 differentially methylated genes and 5260 differential methylation sites were uncovered ( **Table S6**)  Click here for additional data file
Genes (15): CAPN2, EML4, CDC42, RPTOR, AUTS2, BFAR, FMN2, ARNT, KCND3, ARHGEF2, DRD4, NDRG1, BTG2, CIT, NFIX

Column: Table_6.xlsx-dmp13-gene
Caption: 5 clusters. 1478 differentially methylated genes and 5260 differential methylation sites were uncovered ( **Table S6**)  Click here for additional data file
Genes (260): SLIT3, TSC2, NRCAM, CARD11, STRADB, GLI3, GAK, WIPI2, LARP4, CCNH, MTCH2, NLRP3, PPP2R2B, MAG, SEMA5A, SLC1A3, LCK, FOXP1, CUX1, DOCK1, SPRY2, GNPNAT1, ELANE, CXCL2, CAPN2, GCLC, ADAM8, TJP2, NTSR1, PLEKHG5, NUAK1, HLA-DPA1, CD1D, SLC6A3, ADAM11, APRT, ATP8A2, PAK6, GPT2, SRSF7, HLA-DQB1, CHP2, ZC3HAV1L, S100A8, EYA1, GRM4, LOC728392, RIN3, UNC5B, GCG, PDCD1, ACTN3, CRH, NFE2L2, NRP2, CFLAR, TSPAN18, IGF1, TMEM74, ADAM12, CELF2, ITGB2, CYP19A1, CLPTM1L, AIPL1, TGFB2, HDAC4, COASY, CTSG, GTF2B, TIMP2, ANKRD11, OAT, SLC16A7, OLFM1, MFF, PVALB, IL10RA, NOTCH1, IRS2, GZMM, KDM1A, ARHGAP18, SMAD3, TWIST2, PRKCZ, FBLN2, GLRX2, CCL13, RIT2, TIAM2, XKR6, FCAMR, CLC, ASIC2, GATA4, SLC22A23, PIP, CARD14, CCL11, PXDN, IL17A, TMIGD1, CASP8, FLT4, PRDX1, ENO3, MED13L, FBXO21, CHST11, THSD7A, OPN3, SLC11A2, SH3KBP1, PMEPA1, PRKN, TPD52, SLC6A12, RPTOR, COL5A1, DOCK2, IGF1R, PRKCQ, COL6A3, PICALM, CD40, UNC5A, DRD3, EEF1A2, KRT14, PAX2, JADE1, FTMT, DSCAM, ANTXR1, PTPN18, PFKP, CD5L, DCC, PRDM9, CLIC4, TP73, GAL, ESR1, HLA-DRB1, PREX1, PUF60, CDH11, CNTFR, CGB7, APOB, SOX8, SRGN, EDAR, HLA-G, FCMR, GRM5, PIK3R5, GNG7, BMPR1B, PPP2R1B, CNN1, HGFAC, CCND2, PRICKLE1, SLC6A1, ABR, NRG3, KCNMA1, CLDN8, PTN, IRF7, N4BP1, AKAP13, NRXN2, HTATIP2, RTN4, IGFBP2, PCK1, CALCOCO2, MCF2L, FZD9, VIL1, NOD1, MGMT, COL1A1, DST, MGST1, ST3GAL1, GRIK5, AGO4, DKK3, BRSK2, CCL2, NRXN3, TNFRSF8, MAEA, GAS2, CDC42EP1, NDRG1, DLX1, RBCK1, BCL2L1, MNDA, AKNA, TNFRSF19, TXNRD1, PLK5, TH, ADCY10, MAP3K5, GFRA1, GRID1, FGD4, PPP1R18, FPR1, PRKCB, LRP5, SPON1, FMO1, AXIN1, PGD, RASA3, TFDP1, PSEN2, CASP1, COL14A1, TNFRSF1B, PRKCA, HMGA2, PRKD1, APOE, FLNA, GRIN2A, PRKCE, STK10, WFDC2, PAX3, TMEM243, NFATC1, SLC7A11, ARNT2, DPEP1, IRAK1, SLC4A1, HLA-DRA, PTPRN2, BMP7, SERPINB2, IL7, VAV1, DLC1, OBSCN, ESRRG, RAB2A, CDC42, LCP2, MAP1LC3A, CAB39, CXCR3

Column: Table_6.xlsx-dmp14-gene
Caption: 5 clusters. 1478 differentially methylated genes and 5260 differential methylation sites were uncovered ( **Table S6**)  Click here for additional data file
Genes (539): NEK6, RUNX2, P2RY1, NOD1, EDAR, DAPK2, TWIST1, TNFSF10, BNIP3, CASP12, TFAP2A, ADCY1, EPAS1, MCF2L, LGALS7B, UVRAG, BCL11B, TXNRD2, NPM1, PACS2, DST, SEMA5A, MPEG1, ACKR3, BNIP3L, PARP14, GCLC, COL1A1, STXBP1, LOXL1, TRIO, RASSF2, PREX1, LDLRAD3, VOPP1, SFRP2, NEDD4, RNF216, NPC2, FMN2, SELENBP1, CARD18, AMMECR1, TOR4A, PRKN, CYBRD1, TBX1, ANTXR1, N4BP1, AHR, ARHGEF4, WNT5A, PAX5, DGKQ, EHBP1L1, SPATA2, NT5E, NLRP7, MAP4K4, VCAN, PRNP, PML, NOX1, ALB, ITGAM, TFAP2B, LRP5, STAMBP, ELP3, ZMYND11, CACNA1D, RXRB, NHERF1, TEK, SLC12A9, ESR1, NTF3, IL1A, GPNMB, ZYX, KALRN, P2RX1, C3AR1, PBX1, ELF4, RIT1, MYOF, ITGB4, ANGPT1, PDPN, PKHD1, GFAP, AMPD3, SRP9, CD44, PAX2, MICALL2, TCF7L2, PTK2, BMP7, FZD9, RFTN1, DDC, ZMIZ1, CAMK2D, GCG, SGK1, ACTN2, PRKCE, LTB, BTG3, WNT4, MTHFD1L, CPEB4, LAMP3, POLR1D, NDRG1, IKZF3, CAPN2, CCDC93, MYLK, CADM1, CDH5, IL6ST, MSX1, USP31, NTN1, CLC, LRP2, ERC1, ABTB3, SIGLEC9, WIPI2, RBMS3, PRKCA, SACK1F, SLC6A12, PANX1, CHST11, SLC5A8, GJB2, STK10, CREBBP, MRAS, KRAS, DUSP9, TBC1D2B, TESC, IGF1R, SLC30A10, ABR, GALNT2, CDIP1, FAM3B, NR2E1, CLIC4, SMAD3, NRBP2, MGAT1, PXDN, ROPN1L, CUL1, TIE1, NKX2-3, ARHGEF16, EN1, BRSK2, P2RX7, LPCAT1, DLC1, EFNB1, SIRAL2, APBB1IP, ELMO1, FSCN1, NRG2, PMEPA1, BCL2, CFDP1, FOXP1, KCNB1, INPP1, FA2H, PCP4, KIAA0930, ITGA4, CPEB3, NUAK1, DEDD2, EYA1, PEX14, ARHGAP1, TBX3, HELZ, TP53AIP1, COL17A1, CORO1C, PRKCH, TNFAIP3, DAXX, EFNA1, SNAI1, C4B, FABP1, RNF130, GRN, GAS1, DOCK11, ALK, TERT, GLI2, TREM2, SNAI2, SLC16A7, DAB2IP, COL15A1, HMGA2, ZMAT3, FGF8, AKAP12, GDNF, LIMS2, CARD11, HIF1A, KIF1B, BFAR, FAXDC2, NFIX, STAT6, CCM2, BMAL2, RIN3, WT1, HSF1, WWOX, ACSL1, SLC2A1, PHLPP1, YWHAB, PRKAR1B, SLC75A1, MGMT, GPD2, PIGR, ABI3BP, PLEKHN1, PRKCZ, EYA2, NEBL, EIF2AK2, BIK, BRAT1, PDAP1, ADIPOR2, CARD10, FHL1, SST, ETV6, SHH, MYO18A, CSF2, RPS6KA2, CDK4, PALD1, NOX4, MAP2K1, PTGER4, CLPTM1L, IRAK1, TRIM35, COL1A2, SERPINF1, EDEM1, GATA3, GNG7, PAK3, APOH, XKR4, CYTH1, TFAP2C, IRF2, TOX3, WDR45, VASH2, SLC39A10, IHH, SERPINA1, IGF2R, NRXN2, MSN, ACTN1, SYTL2, TMEM117, NOX3, RGS1, CTSH, DOCK1, TPM3, FGR, EEF1A2, NRXN3, JDP2, CECR2, MET, BLCAP, GOLPH3, CUX1, MECOM, LEF1, NFE2L1, LAPTM5, ANKRD11, DNMT3A, UBE2Z, IL31RA, PRDM9, ACSL4, DUSP6, DHCR24, STEAP3, WNK3, FAM171A1, ARVCF, CD3E, FRS2, GRIK5, RYBP, TP63, LHX3, PRKX, SLC6A3, TNFRSF1B, DNAJB6, HNMT, PTPRK, USP36, VWF, HCLS1, MYH9, ABCC1, CELF2, GRM5, EYA4, CDKN1A, COMP, NR1H4, CARD14, TNFRSF8, ZC3HAV1L, ADAM12, ACSL5, CNTFR, PLEKHG5, SKAP1, LDHD, SLC6A6, PAK1, ITM2C, HADHB, TNS4, EPB41L3, VSNL1, ITPK1, SULF1, SH3RF3, ASAP1, ATP8A2, NTSR1, IGFBP6, ARHGAP25, TNF, SPRY2, HLA-DRA, ZDHHC3, ARHGEF6, TGFBI, AKT1, PAX7, TFAP2D, THSD7A, SHANK2, SOCS2, CD28, PPP1R18, ARNT2, MTOR, NME5, SEMA4D, PNMA5, AHCYL1, ELK1, SOS1, LTK, ITGB8, CD69, CIT, PARVG, DPP4, CMTM7, CREB3L1, AGPAT1, DLX1, PLEKHO1, HTRA1, CASP8, RAB33A, PRDM2, DEPTOR, PPP1R12C, PRLR, ARHGEF12, COL4A2, ELANE, SPP1, YBX1, PRKDC, PTPRN2, SLC6A1, EVA1A, GRAMD4, HS6ST1, MAX, DKK3, NCOA4, DOCK2, RPTOR, TRIM2, ZBTB4, TBCB, HDAC4, PRKD1, MPPED2, ARPC1A, FAIM2, NISCH, GPR65, KLHL24, GOT1, ZEB2, FCAMR, AGT, NCOA1, SGMS1, PPP2R2B, NCK2, ITPKB, UBE2N, RTN3, CDH3, ABTB2, GJB6, LRBA, GADD45A, IL6R, BMP5, IL1B, ARNT, PRICKLE1, FNIP2, HIP1, GSTO1, PDK2, KCNMA1, FLT4, CYFIP1, ITPRIP, NLGN4X, YBX3, HGF, CHL1, RASA3, AKAP13, EXOG, SP1, NFATC1, IVNS1ABP, GZMA, RAPGEF2, ADA, PUF60, GDF6, MUC1, NUPR1, AATF, TBC1D9, IL17RA, RUNX3, ITPR3, PDE1A, ADCYAP1, FBLN1, EGFR, SLIT3, DSCAM, PAK6, FOS, MAG, LPIN1, WWC1, FHL2, SPI1, MTCL1, DPP8, TNFRSF19, CIDEA, GRK5, ZBTB16, ADAMTS3, GLI3, MCAM, SLC1A3, GLO1, DSC2, FGD2, PSMB9, TGFB2, ADAM10, TBXAS1, ARHGEF1, PRKCB, PDE3A, DPEP1, KCNIP3, GPRASP3, SYNGAP1, ACER3, CLEC4A, AVEN, PTTG1IP, CAB39, KLF11, TP73, PRKAB1, PDCD10, AXIN1, OXR1, CRLF1, LGALS14, DNMBP
